Paper: PMC10709327
Source: Rummagene, which extracts columns of genes from supplementary tables. Genes are given as human symbols even where the study used another organism, and not in the table's order.

Column: 41467_2023_43857_MOESM4_ESM.xlsx-All_predicted_peptides-GN
Caption: sequences corresponding to classically secreted mouse proteins (Methods). Our initial collection of N = **2**  Supplementary Data 2
Genes (178): COL2A1, CX3CL1, VCAN, MMP9, ADAMTS16, THBS4, TAC4, NMU, WNT9A, FGF18, F13B, TREM2, HPN, GLDN, TNC, PLA2G2A, VASH2, SCT, COL10A1, RARRES2, NPVF, FJX1, FGF5, FBN2, DKK3, ADCYAP1, ANGPTL4, UCMA, GCG, GDF15, ABHD15, DIPK2A, VWF, IFI30, ADAMTSL3, EPHB6, LAMA3, CCK, COL27A1, EGFL8, HGFAC, NODAL, COCH, IMPG2, ADM, PROK2, FGF20, COL5A1, OC90, ADAMTS5, MATN2, ADGRG1, VGF, LAMB2, WNT5B, PLOD3, CER1, COL5A2, IL1RN, ADAMTS1, CEMIP, VIP, ADM2, NTN4, DEFB1, METTL24, SOD3, TINAGL1, FAP, PI16, AMBN, MMP7, TNXB, LOXL3, GAST, RSPO3, FURIN, PMCH, COL18A1, PPY, PROC, COL1A1, WNT3A, TAC3, COL11A2, KISS1, LEFTY1, PRSS36, NCAN, GDNF, AGGF1, CBLN2, UCN2, COPA, XYLT2, SCUBE1, COL6A6, APOB, RELN, COL4A6, ECM2, LY86, OBSCN, TENM1, PTHLH, BTBD17, DRAXIN, MEGF6, GNAS, COL9A2, GSN, COL6A5, COL11A1, PLAT, MATN4, FLRT2, MST1, CLCA1, COL17A1, ADAMTS19, EMILIN1, IGSF10, CLEC3A, ZG16, ADAMTS18, GNRH1, CES5A, ALKAL2, FGL2, PYY, FGF9, TAC1, COL8A2, SNED1, LRRC17, COL6A2, OTOL1, ZPBP, BMP4, VIT, WFDC9, TNFSF12, ITIH5, LTBP4, PCSK5, PRG4, ANGPT1, FGF17, TRH, ADAMTS4, ADAMTS7, CRLF1, COL1A2, CNPY4, LY6K, FGL1, LEFTY2, KNG1, MMP19, LTBP1, LGI4, HSPG2, DHH, MEP1B, GDF11, GDF6, PKDCC, CSF1, LAMA5, LAMC3, PLAC9, EDN3, AVP, OBP2B, PXDN, C4B, ANGPTL6, EGFL6

Column: 41467_2023_43857_MOESM7_ESM.xlsx-Predicted_Peptides-GN
Caption: total of 261 potential human capped peptides from 231 proteins (Supplementary Data 4 and **5**)  Supplementary Data 5
Genes (204): AVP, KISS1, AFP, ACP7, FCAR, TINAG, COL27A1, C4BPA, LAMB2, COL22A1, COL10A1, CHL1, C9, YBX1, VWDE, MZB1, SOD3, GDNF, LYG1, LGI3, PROK2, GSN, ZPBP, AGGF1, BMP4, PIGR, COL4A5, DIPK2A, MEPE, UCMA, IGFBP1, COL5A1, TG, NECTIN1, ADM, CBLN2, PLG, FURIN, NMU, CTRB2, POLG, PI16, CCK, EMILIN2, GLDN, MMP7, ADCYAP1, FAP, GDF15, PRELP, BMP2, SIGLEC1, CILP2, CSF1, HBEGF, EGFLAM, ABHD15, POMC, F13B, THBS4, LAMB4, CLCA1, TAC4, CPAMD8, ADAMTSL3, PRB4, VWF, GDF6, LGALS9, SVEP1, NSUN2, COL6A2, FLRT2, F8, CCL28, MST1, CORIN, IFNG, GCG, GNRH1, COPA, MATN2, EDN3, GDF7, METTL24, AEBP1, FGF20, CXCL16, FBN3, LEFTY1, COL2A1, RNASE3, ADAMTSL4, FREM1, PPY, LIPC, MXRA5, ADAMTS5, HGFAC, PXDN, CRLF1, SCUBE3, GDF11, LOXL3, FGF5, PRSS36, MMP16, HSPG2, PLXNB1, C4B, CD8A, VEGFA, FGL2, VWA7, COL8A2, VASH2, PRG4, PAPPA2, COL1A1, NCAN, COL1A2, METRNL, COL6A3, PCSK5, PRB3, FCGBP, COL9A2, F5, EGFL8, FGFBP3, RELN, NXPE4, ADAMTS7, IFI35, PTHLH, TRH, COL17A1, BLTP2, TINAGL1, PCDH12, VSTM4, WNT9A, FJX1, GNAS, GNRH2, LEFTY2, TNFSF12, FAM180B, LTBP1, PRSS35, MEGF6, FBN2, SNED1, THSD1, VIP, WNT3A, ZG16, RSPO3, LAMA5, ADAMTS18, IL17RB, TGFB1, ADAMTS1, PAMR1, SCT, DHH, PMCH, HHIPL1, LTBP4, BTBD17, LAMA1, VGF, ANGPT1, LAMA2, COL6A6, PYY, ABI3BP, SCUBE1, FGF17, NODAL, KNG1, LEPR, CNPY4, FLT1, PLOD3, MUC4, COL4A4, MUC6, OXT, FGF18, COL11A1, XYLT2, LAMA3, PKDCC, OSM, PTX3, CLEC3A, CCDC80, EMILIN1, TREM2, COL18A1, COCH, COL5A2, WNT5B

Column: 41467_2023_43857_MOESM6_ESM.xlsx-Supplemental_Table_4_Human_Secr-gene_symbol
Caption: predicted a total of 261 potential human capped peptides from 231 proteins (Supplementary Data **4**)  Supplementary Data 4
Genes (1863): DMP1, BMP4, TNC, GGH, ART5, RNASE8, SBSN, SCUBE3, IL21, MATN1, METTL24, FBN2, GPLD1, PLA2G2C, ALKAL2, FGL2, SERPINB1, VSTM1, CCL3, OSCAR, LAMB4, MMP17, SPATA20, SOSTDC1, IFNA14, PRSS8, PIP, LILRA2, COL18A1, LAD1, PRXL2A, PRELP, GAS6, ADAMTSL2, CFHR3, PLA2G2D, MUC7, TCN1, VWF, BLTP2, CTSD, IL17B, USH2A, COL5A2, CDSN, AMBN, BGN, PPT1, IL11RA, OLFML2A, CST4, CXCL16, TIMP2, IGFL3, PDZD11, CCN2, DEFB118, DBH, ADAMTS5, WFDC11, WFDC9, SPATA6, ISM1, SCGB1C2, OLFM3, ZP3, IL17D, DEFB4A, CDNF, COL14A1, FAM180A, PCSK5, IL3, INHBE, TNFAIP6, ABCB6, BMPER, FGF3, CSHL1, PAM, KL, CD48, SCT, CELA2B, SMOC2, KLK13, TOR2A, SFTPA2, C1QC, CHL1, GAST, LOC102723971, SECTM1, MMP2, DEFB103A, NTS, CYTL1, WFDC8, RNASE3, IGLL5, CILP, PAEP, IFNB1, LYPD8, INHBC, CPN1, IL6R, GREM2, LAMA3, BMP1, SCN1B, HMCN1, APOC3, HAMP, SORL1, CX3CL1, CCN5, SCUBE2, COL6A5, ADAM28, COL20A1, ST3GAL3, C1QL3, CGREF1, PCSK2, FCGR3B, NID1, SCGB1D4, AMY1A, NPIPB15, ADAMTS20, FGB, PRSS27, SLIT1, COL1A1, PTX4, PLA2R1, C8G, PSG3, C4B_2, PATE4, HMGB2, NYX, GPC4, PRR27, CPB1, TNFSF10, OPTC, CD209, REN, C2, LGALS3BP, PLA2G2E, FGF8, GZMK, LGALS7, AMTN, ALKAL1, CEMIP, MEPE, TGM2, LOC102724971, GDF7, FGF23, EDN1, NPS, FDCSP, VIT, GPC6, TAFA1, CGA, UCN3, SCGB3A1, THSD1, FCMR, MSMB, SEMG2, RSPO1, PZP, LEFTY2, FCGBP, CXCL11, IFNA5, WFDC6, CSH1, SPOCK2, MUC6, ADAMTSL5, NXPH2, SCGB3A2, CNPY4, ACP3, CHAD, IGFBP6, CCL3L1, RNASE12, ADGRE5, PRSS58, BPIFA3, C1QTNF9B, RNASET2, RNPEP, ACHE, IL36A, COL22A1, ELSPBP1, VEGFA, GFOD2, IGIP, MMP7, SEMA3C, SPON1, JAM3, IL12A, LPO, GDF3, LCN15, PLTP, PLA2G7, SPINK8, SMPD1, TUFT1, KRT10, WNT2, EPDR1, PRB2, CNTN4, SPINT3, FAM3D, CCL23, SAA1, CA11, NSUN2, PRSS33, ATRN, IL17C, ABI3BP, ZG16, LTA, F2, DIPK2B, TIMD4, SST, TNFRSF1A, PRADC1, ADAMTS19, PRLH, SPINK6, BMP6, BPIFC, THEM6, IFNL1, ENPP1, PCSK1N, SFTPB, HSP90AB1, CST6, GDF10, GLT1D1, AGRN, IL5, CD59, APOC1, LGI4, WNT9A, IL22RA2, MMP26, NODAL, KLK11, GATD1, ADAMTS17, A2M, CELA1, BAGE3, GNPTG, TSHB, IL4, BMP7, SMOC1, WFIKKN1, THBS1, CPA1, GFOD1, FGFBP3, MATN3, OLFML2B, FGF9, SPON2, ZPBP2, OBP2A, LOX, GKN1, VASH1, OTOGL, S100A13, IFNK, CPZ, CNDP1, COL6A1, SSX2IP, SIGLEC1, FN1, LCAT, CEACAM1, MMP28, EGFL8, LYG2, PAPPA, ZG16B, ACRBP, FMOD, PON3, NXPH4, GPC2, PMCH, SEMA3F, SERPINA1, LEFTY1, ARSK, LRRC17, FGL1, SELENOP, PLXNB1, SCRG1, HTRA3, PLA2G5, FSTL5, DEFA4, NDNF, C7, CLPSL2, LEPR, LIFR, BAGE5, TNFSF13, MIA, TGFB2, MFAP4, TXN, GH2, CALCB, IDE, EGFR, ITLN2, IL6, CST11, XYLT2, VWC2L, LAMA5, LAMB2, DHRS11, HTN1, FLT3LG, NAPSA, CXCL14, RLN2, SNCA, FBLN7, OVCH2, NPPC, INHA, CBLN2, SERPINE1, ADGRF1, CCL27, CCL19, APOB, AGT, C5orf46, CD200R1, ANGPT1, SIGLEC10, APOA2, PCSK6, WFDC3, FOLR2, ADGRG1, S100A7, IFNE, ANOS1, FST, LYZL6, GREM1, NPPA, STX1A, CLCA2, WNT7B, ADAMTSL4, IL17RA, ADAMTS7, APOC2, GUCA2B, ADAMTSL1, C1orf54, IL18BP, ORM2, TNFSF15, CRIM1, PLAU, CXCL10, CST5, CD163L1, KLK14, GIP, PRSS1, VWA1, TRH, PCDH12, PATE1, TINAGL1, SPAG11B, WFDC13, TREM2, GPX7, WFIKKN2, SCGB1C1, IL1A, CD5L, F5, METRNL, OSTN, DEFB121, DHH, CORT, FCAR, VEGFD, SMPDL3A, MMP13, LIPN, CPA5, HGFAC, WNT8B, TIMP4, COL3A1, F7, PNLIPRP2, CFB, GFER, FNDC5, HMGB1, AMY2A, IFNA2, CHIA, IL33R, DEFA5, FIBIN, EFNA1, FBLN5, CSN1S1, WNT4, NRP1, TECTB, IGSF10, HABP2, ADAMTS12, LYZ, CFHR2, QSOX2, MMP25, TFF3, FREM3, LGALS9, CD14, FAM20A, TF, GALNT2, LAMC3, CCL2, PGF, UTS2B, DRAXIN, THNSL2, CXCL9, COL19A1, ZBED3, LAIR2, S100A4, RBP4, FAM3A, WNT9B, FCER2, ST3GAL1, SERPINA4, HPR, LAMB3, APOA1, SPINT4, CCN6, LYZL2, PSG11, SEMA3A, FBN3, PDGFB, NXPE3, DEFB112, CHI3L1, SCGB2A1, ADAM12, LIPK, PRH1, IFNAR2, PTX3, HRG, CCL17, KLKB1, NPW, PDGFRL, MMP1, GP2, PGA3, CILP2, C17orf67, IL15RA, DIPK2A, PROZ, MASP2, CGB7, SERPING1, FSHB, HNRNPA2B1, CTSB, P3H1, RBP3, OPRPN, NDP, ADCK1, QRFP, MUC15, BMP3, COL26A1, C3, PAPPA2, IL31, DPP4, LIF, PRSS37, FGF2, CCDC134, NRTN, ULBP2, HAPLN4, ANXA1, MMP21, KLK9, ANGPTL4, CLEC19A, PSG4, IFNA21, AFP, EGFLAM, APCS, LCN2, TTR, KLK6, CRISPLD2, COL7A1, WNT5A, TFF1, OOSP3, PLA2G12A, OXT, MFGE8, CFC1, IFNL2, LALBA, SIGLEC6, IFNA16, ADPGK, SEMA3E, FCN3, DEFB119, TIMP3, AKR1B10, BSPH1, ITLN1, SIRPD, CXCL1, SPINK14, GPX3, GASK1A, IGSF1, SERPINA12, LIPF, MEGF6, F13A1, MUC17, RTBDN, LYZL4, IGF1, CCN1, MAMDC2, NTF4, LAG3, FASLG, COL4A6, LGI3, NUCB1, HP, C4BPB, ST3GAL4, IL24, GNRH2, TEK, CTRB1, HMCN2, APP, GH1, PYY, LTF, SPACA7, HILPDA, ZPBP, CLEC3A, AMH, EMC10, BPI, DPT, COL4A4, REG3G, PRB1, OMD, CCL28, CREG1, CLEC18C, ARSJ, CRB2, APOF, PRSS36, DEFB134, PLOD3, ASPN, CHIT1, PSG1, CLEC18B, MATN4, LCN10, C5, OLFM4, SMR3A, CCBE1, WNT6, INHBB, EPPIN, REG1B, CHSY1, CSF3R, XYLT1, IGFL2, IL26, C6orf15, EFEMP2, BRINP3, CASP4, TAC4, F10, ADAMTS6, COL9A3, SSC4D, IL15, FGG, KLK12, CRYAB, BGLAP, GNLY, DEFB104A, COL24A1, ORM1, OTOG, HAPLN2, FBLN2, CCL24, BMP8B, CST3, C1QB, OBP2B, TUB, NRG1, NOTCH2NLB, PLA2G2F, TNFSF12, CHRD, ADAMTS16, TAFA3, TMPRSS2, FAM3B, RNASE11, LOXL1, ZPLD1, TPSD1, INSL3, SVBP, AGGF1, TGFB3, EPOR, FNDC7, C1QBP, PTGDS, FAM180B, PODNL1, ANGPT2, LTBP2, MUC19, SFN, GPC5, C1QL2, CST9, COLEC11, MSTN, SLIT3, COCH, DEFB135, SAA4, CST1, EDIL3, JCHAIN, PRL, IGFBP1, PI16, COL27A1, AADACL2, CCL22, IL38, CLEC4M, BTN1A1, SCPEP1, CDCP1, A2ML1, OGN, S100A8, PRSS12, RPTN, CBLN3, C6orf58, THPO, TWSG1, IL17F, CNTNAP3, COL6A6, FCN2, LOXL2, NRG2, ADAM23, WNT11, SHBG, SCGB2A2, PRSS35, SCG5, REG1A, SPINK5, EMILIN1, KARS1, IL9R, IMPG2, LUM, NPY, ENPP2, IL4R, RNASE6, INSL5, CALCA, GPI, SPAG11A, CD8A, AMY2B, CRTAP, ABHD18, CBLN4, C1QTNF8, IL1B, AMY1B, SAA2, BPIFA2, WFDC10B, NXPH1, CCDC80, BTBD17, PDCD1LG2, CSH2, MIF, NINJ1, WNT8A, FAM3C, LNPEP, TSKU, MUC5AC, PNLIPRP3, IL34, GABBR1, SMPDL3B, LCN6, NAXE, CSTL1, NMU, SDF2, KERA, IL6ST, CPXM2, APOC4, PLA1A, SNORC, GDF11, BPIFB2, IMPG1, AMN, ECM1, COL21A1, ADAM9, BCHE, LY6K, C4B, VTN, SPINK2, CELA2A, FLT1, FGF10, CFD, CRH, PSORS1C2, PGA5, LTBP1, ADM2, NPPB, NID2, LUZP2, KAZALD1, KDR, PSG2, FGFR4, TNR, DEFB108B, MEP1B, CRHBP, CLPS, NPIPB7, STC2, ANTXR2, NOTCH2NLA, DMBT1, WFDC5, ADGRE3, TFF2, OTOS, BPIFB3, GCG, PTHLH, KCP, SERPINB5, GPHB5, GPR15LG, TMPRSS4, TNXB, CST7, LCN9, MASP1, LY86, CTSG, CCL21, GDF6, ITIH2, MET, FGF18, TNFRSF25, FGF20, PRSS3, MXRA5, PROS1, TFPI2, CGB3, CALU, ST3GAL2, OLFML1, LBP, MDK, SCG3, PDGFA, FGF4, AIMP1, IL27, PINLYP, GNRH1, QPCT, APOL1, NHLRC3, SFRP2, CD63, NAMPT, ITFG1, GBP1, MYDGF, MR1, LAMA1, CPA6, PPY, SPRR2A, DCD, RSPRY1, FGF16, TPSAB1, MMRN2, COL9A1, ITIH6, CLEC3B, PCDHA1, OLFM1, C2orf66, RNASE9, EGFL7, PRSS22, WNT5B, DHRS4L2, SDC4, CSN2, VSTM4, EMID1, SPMIP8, EFEMP1, ADAMTS4, ACE, DEFA6, CXCL12, GLB1L2, BTC, GRP, ISM2, CA6, RNLS, MTCL2, ECM2, NMS, HSPA1A, C1QL1, RNASE10, C1QTNF7, FREM1, UCN, CSF1, LYZL1, MAPT, OOSP1, CBLN1, EBI3, CFI, CREG2, LACRT, LGI2, NMI, HLA-G, PON1, CXCL13, C14orf93, DSCAM, PTEN, MMP12, NTN5, DEFA1, HPX, ANGPTL3, AGRP, DEFB113, PLAC1, HSD11B1L, AEBP1, IL18, CNMD, GLDN, IGFBP5, IL4I1, IL36G, ADM, PRSS23, IGFBP2, FNDC1, NRCAM, PDZD2, ANG, CCL13, EXTL2, LYG1, CD8B, PSG5, ADCYAP1, TECTA, NXPE1, PKDCC, FOLR3, TMEM25, AMBP, NELL2, GALP, SAMD1, C1QTNF9, EDDM3B, SCGB1D2, PLAT, AFM, UCN2, FETUB, LECT2, IZUMO4, MMP8, SMIM20, ITM2B, ITIH3, MUC16, BPIFA1, C6orf120, FLT4, GUCA2A, NRP2, SUSD4, TNFRSF18, OAS1, POLG, CHRDL1, IFNG, PLG, RAET1E, POSTN, F11, VWDE, IL11, IFNA1, AHSG, CCL7, LYPD6, MMP16, GDF2, ENTPD5, OTOL1, CHID1, ADA2, INHBA, MUC13, UMOD, CLU, IL9, UCMA, APOO, NPC2, HHIPL2, PRSS48, ENDOU, LCN8, IFNA17, CAMP, ITIH4, ZP1, IFNA10, LHB, LEAP2, SFTPC, CGB2, IL33, IL1R2, PLA2G15, DEFB125, CSF2RA, CD55, EPYC, NLRP3, PRSS2, YBX1, CORIN, CRIPTO, IGF2, ANGPT4, SVEP1, DEFB105A, PROK1, EREG, DEFB131B, CLEC18A, FLRT3, UTS2, XDH, PLA2G10, PSG6, CRISPLD1, NMB, CD300H, NPNT, GRN, DEFA3, VMO1, CCL25, EDDM13, IGFBP7, APOH, CD164, ABO, BAGE4, PIGR, GZMM, CFP, IL12B, CRB1, CD177, ICAM4, TMPRSS11D, MMP11, DCN, TNN, NOTUM, COL4A2, OOSP4A, VASH2, PI15, CR1L, TNFRSF1B, PEBP4, PPBP, F3, COLEC10, BRINP2, LIPG, LAMB1, AVP, APOE, TMEM98, NTN4, ITIH5, FBLN1, CRISP2, IL16, GDF15, DKK3, LAMC1, PTPRZ1, PLAC9, CLCA1, EPGN, PMEL, PCOLCE, GNAS, MUC4, SLIT2, NUCB2, ERVMER34-1, COL17A1, PGLYRP1, TFRC, LILRA3, LIPM, VSTM2A, IGLON5, IHH, C1orf56, TGFBR3, BMP8A, LGALS1, ST6GAL1, C18orf54, CTSS, TREML4, C1R, EDDM3A, GPX6, LGALS3, SFTA2, TSLP, ARTN, HHIP, CCL11, CD6, EMCN, NDFIP1, GAL, PRSS51, HLA-E, NICOL1, PSAPL1, TREM1, ZP4, COL15A1, DAG1, COL5A3, CRLF2, ACAN, C1QTNF3, APOA4, EDA, SOST, CALR, HSPG2, SPP2, HPSE, C4BPA, LAMA4, FNDC4, SERPINB2, B4GALT1, MZB1, FUCA2, PRR4, COL8A2, ANGPTL1, OTOR, CCL4, KLK10, FAS, LILRA5, FAM20C, CCN3, MLN, BDNF, GZMB, DEFB136, FGF6, REG3A, MFAP5, KLK7, CLEC11A, XCL2, FKRP, NECTIN4, MSLN, RAET1G, WNT1, WNT3A, C4A, IL1R1, MATN2, OVCH1, CCL16, IL7, F13B, FREY1, SCUBE1, A1BG, CKLF, BMP10, GPC1, FSTL1, DEFB109B, FGF21, KRTDAP, INSL6, PXDNL, TIMP1, THSD7A, XCL1, COL5A1, PNLIPRP1, WFDC1, GC, FSTL3, HTRA1, OLFML3, LCN12, GKN2, ISG15, EYS, MMP24, ERVH48-1, WNT10A, OC90, COL12A1, ISLR, TLL2, C9orf72, CCK, ASAH2, MMEL1, SPACA5, NGF, IGFL4, SEMA3G, IL22, DSPP, CER1, TMPRSS11E, TAFA5, ECRG4, SERPINI1, SERPINE3, SFTPD, NELL1, PF4V1, S100A9, ADAMTS10, FGFR2, PLA2G2A, C15orf61, FCGR3A, COL4A3, RS1, PODN, EPHB6, SFRP4, RSPO3, C1QL4, CFC1B, ABHD15, NPB, EGFL6, ASIP, BPIFB4, INS, CARTPT, DKK1, VEGFC, PLA2G1B, IGL, IL17RE, SLPI, SCGN, SERPINI2, CPAMD8, ERFE, RNASE1, ADIPOQ, TFPI, DEFB129, SPINK7, CSF2, MGP, NBL1, APELA, HPSE2, CPN2, CYB5D2, GARS1, OLR1, PKHD1, CCDC126, ADAMTS15, COL9A2, GDF9, IAPP, ENPP3, KIRREL3, CGB1, FAP, CFHR5, CXADR, CEACAM16, SDC1, BAG6, AMELY, RSPO2, CCER2, PNLIP, B3GAT1, C1QTNF2, CPA4, SPARC, ADAMTS8, SEMA3B, LIPC, EPHA3, FAM24B, LOXL3, PDYN, PIBF1, ADM5, STC1, PPIA, FURIN, RLN1, IFNW1, APLN, PATE3, CHGA, SMR3B, PROK2, IFNL4, IL7R, CHADL, SOD3, CEL, ADAMDEC1, FRZB, CST8, WNT16, COL8A1, CSN3, FBN1, CMA1, SRPX2, MUC5B, CCL5, PAMR1, SLITRK1, FJX1, PLA2G12B, AGR2, CP, LOXL4, PRSS57, SPINT1, SPX, MUCL1, ERBB3, IL1RN, VWA5B1, PRG4, ITGBL1, BPIFB6, NPFF, DEFB123, TINAG, AGER, TAC1, CES5A, DEFB124, CRTAC1, COL16A1, KLK4, CST2, MPEG1, PSG8, ARSF, MUC3A, CCL20, PCDH15, MMP20, RETNLB, SBSPON, DEFB132, EMILIN3, TULP3, MYOC, ELN, RARRES2, PAPLN, AMELX, HAPLN3, MANF, C1QTNF1, PTH, NRG4, ANGPTL8, OSM, IL13, PLGLB1, NXPE4, CTHRC1, BTD, COL1A2, CPA2, ADAMTS1, C6, PNOC, C1QTNF4, HYAL1, HYAL3, FAM24A, IL36RN, PSG9, ANGPTL7, ALB, AOC1, ADAMTS14, BMP2, TNFRSF6B, DNASE1L3, CCN4, NTN1, SCGB1A1, COL4A5, BMP5, NRG3, ITIH1, KNG1, ADAMTS2, INSL4, TNFSF14, DEFB130A, SEMA3D, GLB1L, CES4A, NPVF, KLK3, MBL2, B4GALT4, CXCL3, KISS1, IFNA4, RELN, CXCL6, CCL8, KITLG, MUC20, SPACA3, IL25, SSC5D, VWCE, ACP7, METRN, ODAPH, ARSI, KLK5, PGLYRP4, SEMG1, GHR, C16orf89, PRSS38, C1QA, C1RL, ADIG, CCL26, CSF3, TGFB1, CLUL1, THBS4, SERPINA5, LTBP4, TXNDC16, PDGFD, IGFL1, CRISP3, CCL4L2, ANGPTL5, LY96, IL23A, CPXM1, BCAN, FGF1, DHRS13, KLK8, APOA5, HSPB6, MFAP2, IL36B, MST1, CTSK, CRLF1, ADAMTS13, SERPINA11, MMP10, PDCD6IP, SCGB2B2, IBSP, WNT3, SIAE, IFI35, ESM1, RNASE4, SPINK1, EDN3, CTSL, CD9, SPARCL1, REG4, TEX101, CXCL5, HHIPL1, IGFALS, PENK, SERPINC1, PLAUR, CHST9, FGF17, WNT10B, SLAMF1, OOSP4B, TAC3, CETP, PRSS54, PRG2, PLA2G3, SLURP2, LAMA2, GDNF, FGF22, ENOX1, IFNA7, ICOS, DAND5, AZGP1, ALCAM, MMP9, EPHA10, COL6A3, SERPINA3, TPSB2, CLCA4, C1QTNF12, MMRN1, GHRH, COL11A2, ENDOD1, HDGF, HEG1, NGRN, NOTCH2NLC, LAMC2, CHRDL2, PGC, R3HDML, DKK4, PVR, ADAMTS18, NLGN1, SPINK13, COPA, EFNA4, SERPINF1, CTF1, FLRT1, GDF5, TNFSF13B, ENHO, TSPEAR, PRF1, ASAH1, NCAN, ADAMTS3, VEGFB, COL4A1, NENF, IGFBPL1, PF4, CD160, SERPINA9, DEAF1, CD40LG, CRP, MGAT5, CST9L, PI3, WIF1, DNASE1, GPHA2, SFRP1, SPINK9, IL2, LIPI, ZP2, C1QTNF5, IL32, SERPINA6, SERPINE2, GZMA, PDGFC, PCYOX1L, FGF7, AMY1C, LCN1, DKK2, DEFB131A, TG, RNASE13, EMILIN2, AOAH, GSN, CLPSL1, LOC102723407, FGA, DEFB107A, HMSD, ODAM, HTRA4, CFHR4, ADGRB1, DEFB130B, LIPH, MMP3, IGFBP3, PCSK9, S100A12, SNED1, VCAN, OLFM2, FCN1, CHI3L2, C8A, ANGPTL6, SCGB1D1, SPINK4, CFHR1, NPTX2, NOG, LPL, B2M, CPB2, OOSP2, TMEFF2, IL40, FGF19, NECTIN1, FGFBP2, CCL15, TCN2, CCL4L1, COL11A1, TGFBI, SPOCK3, MMP19, FABP5, VWC2, LTBP3, TLL1, PGLYRP3, SDCBP, VWA3A, MISO1, IFI30, LRG1, CCDC3, TGFA, STATH, PSG7, CHGB, DNASE1L2, FGF5, WNT7A, C1QTNF6, PM20D1, CTRB2, MGAT4A, BPIFB1, PRB4, IGLL1, ENAM, APOD, PGA4, ANXA2, PCDHA6, CPQ, GPX5, HBEGF, SFRP5, LILRB1, DEFB116, CCL14, CGB5, TULP1, HHLA1, LY6G5C, EPO, PLXDC1, TULP2, IL17RB, WFDC2, PSAP, ADAMTS9, ENPP5, KLK15, BMP15, THSD4, FGFR3, NTN3, CXCL17, CFH, GFRA4, APOM, VIP, F9, TAFA4, RLN3, COMP, PRAP1, SERPINF2, LGI1, DEFB115, PLGLB2, CD40, LEP, ADAMTSL3, DMKN, C8B, PATE2, COL10A1, DEFB1, FSTL4, DHRSX, ENOX2, ANGPTL2, IL10, VASN, SOFU1, NCAM1, LRP8, TCTN1, IL19, PRLR, CD163, IFNA8, PXDN, FUT6, GDF1, RNASE7, HTN3, NTF3, F12, DEFB114, ENTPD6, GHRL, MUC2, RETN, COL6A2, COL2A1, PRSS53, IL17A, IL20, SPOCK1, PRB3, PSPN, NXPH3, PTN, PGLYRP2, ASGR1, SERPINA10, SRGN, SPP1, CDCP2, SERPINA7, CPE, SFTPA1, C9, IL1RAP, CLCF1, DEFB105B, POMC, CCL1, CCL18, IFNL3, TNFSF11, VGF, MSMP, TNFRSF11B, PRTN3, PTH2, IL37, F8, APOL4, PILRA, EDN2, MAN2B2, GSDMD, HAPLN1, PCDHA10, BAGE, DEFB106A, OTOA, WFDC10A, VWA7, SCG2, MUC1, PCOLCE2, FOLR1, ACE2, TNF, RSPO4, DKKL1, CXCL8, CXCL2, NETO1, GALNT1, SLURP1, VWA2, CBLIF, WFDC12, DEFB127, WNT2B, DPP7, QSOX1, PROC, LY6G5B, FGFBP1, IFNA6, IGFBP4

Column: 41467_2023_43857_MOESM9_ESM.xlsx-Figure_2c-Unnamed_0
Caption: Source Data
Genes (32): DEFB1, VIP, PRG4, NTN4, GDNF, PLA2G2A, ADAMTS18, ANGPTL4, THBS4, CSF1, EGFL8, MST1, PRSS36, CNPY4, GCG, TAC3, GNAS, METTL24, EMILIN1, GAST, TAC1, WNT3A, COL5A2, LY86, COL27A1, TAC4, LAMB2, GDF15, OBSCN, FGF18, TENM1, FGF5

Column: 41467_2023_43857_MOESM9_ESM.xlsx-Supplementary_Fig_9-Description
Caption: Source Data
Genes (52): WNT9A, TNN, PRG4, FGL2, IFNG, OSM, GDNF, CHL1, LEFTY2, THSD1, LOXL3, KISS1, PAPPA2, LGALS9, EMILIN1, NXPE4, FURIN, BMP4, VIP, ANGPT1, F5, FGF18, VWF, VEGFA, FJX1, COL11A2, ADAMTS1, GNRH1, LGI3, CPAMD8, LIPC, TAC1, COL4A4, PPY, PMCH, EDN3, MUC4, CRLF1, ADA2, TG, CILP2, GDF15, CNPY4, MEGF6, MMP16, GNAS, TRH, CBLN2, COL6A3, SIGLEC1, COL27A1, F8
